Paper: PMC3167019
Gene lists read by software from the paper's tables and supplementary files (Rummagene). Names were converted to human gene symbols, whatever the organism studied; row order is not kept.

Column: v1.xml-Table_3-Unnamed_0
Genes (15): CCDC6, DAPK3, DAZAP2, ELOVL5, EML3, ETV5, FMR1, GALNT6, LETMD1, LRIG1, METTL6, METTL9, NENF, RUFY1, TFCP2
